Paper: PMC9437562 (part 5 of 6)
Gene lists read by software from the paper's tables and supplementary files (Rummagene). Names were converted to human gene symbols, whatever the organism studied; row order is not kept.

Column: can-21-3836_suptable_6_suppst6.xlsx-Malignant_Res1-Unnamed_0
Caption: Click here for additional data file
Genes (951): AAMP ABRACL ACP1 ACP5 ADAM15 ADH5 ADI1 ADIRF ADRM1 AGR3 AGTRAP AIMP1 AK1 AK2 AKR1B1 AKR1B10 AKR7A2 ALDH1A1 ALDH2 ALDH9A1 ALG5 ALKBH7 ANAPC11 ANP32B ANTKMT ANXA1 ANXA11 ANXA2 ANXA5 AP1S1 AP2S1 APH1A APMAP APOC1 APOD APRT AQP1 ARF4 ARF5 ARHGDIA ARHGDIB ARL1 ARL6IP4 ARL6IP5 ARMC9 ARPC2 ARPC3 ARPC5 ARPC5L ATG101 ATOX1 ATP1A1 ATP1B3 ATP5F1A ATP5F1B ATP5F1C ATP5F1D ATP5IF1 ATP5MC1 ATP5MC3 ATP5ME ATP5MK ATP5PB ATP5PD ATP6AP1 ATP6V0B ATP6V0D1 ATP6V0E1 ATP6V1E1 ATP6V1F AURKAIP1 AZGP1 BAD BAIAP2L1 BANF1 BAX BBLN BCAM BLVRA BLVRB BRK1 BTG1 BTG3 BUD31 BZW1 C12orf57 C16orf89 C19orf33 C19orf53 C1GALT1C1 C1QA C1QB C1QBP C1QC C1R C1orf122 C3 C4BPA C5orf15 CACYBP CALM3 CALR CANX CAP1 CAPG CAPN1 CAPNS1 CAVIN3 CCDC85B CCL18 CCL20 CCND1 CCNI CCT2 CCT3 CCT4 CCT5 CCT6A CCT7 CCT8 CD164 CD320 CD47 CD52 CD59 CD68 CD74 CD81 CD99 CDC42 CDC50A CDK2AP2 CEBPB CEBPD CERS2 CES1 CETN2 CFB CFD CFI CHCHD1 CHCHD10 CHCHD2 CHCHD3 CHI3L1 CHID1 CHLSN CHMP1A CHMP3 CHMP4B CHMP5 CHPF CIAO2B CIB1 CIRBP CISD1 CISD2 CISD3 CKB CKS1B CKS2 CLDN4 CLIC3 CLPP CLPTM1L CLTA CLTB CMPK1 CMTM6 CNBP CNDP2 CNIH1 CNIH4 CNN3 CNPY3 COA3 COMMD6 COMT COPE COPS6 COPS9 COPZ1 CORO1B COTL1 COX14 COX17 COX5A COX5B COX7A2L COXFA4L3 CRB3 CREG1 CRELD2 CRIP1 CRTC3 CSDE1 CSRP1 CST11 CST4 CST6 CTHRC1 CTSA CTSB CTSC CTSE CTSF CTSH CTSL CTSS CTSZ CUTA CXCL14 CXCL16 CXCL17 CYB5A CYB5R1 CYB5R3 CYC1 CYCS DBI DCTN3 DCTPP1 DCXR DDOST DDRGK1 DDT DERL1 DHCR24 DHRS7 DMAC1 DNAJA1 DNAJB11 DNAJB6 DNAJB9 DNASE2 DNPH1 DPM2 DPP7 DPY30 DRAP1 DSTN DUSP23 DUT DYNLRB1 DYNLT1 EBP EBPL ECHS1 ECM1 EDF1 EEF1B2 EEF1D EFCAB10 EFCAB3 EGFL7 EI24 EID1 EIF1AX EIF2B5 EIF2S2 EIF3E EIF3F EIF3G EIF3H EIF3I EIF3K EIF3L EIF4A3 EIF4EBP1 EIF4G2 EIF4H EIF5 EIF5A ELOC ELOVL1 EMC10 EMC4 EMC6 EMC7 ENY2 ERG28 ERGIC3 ERLEC1 ESD EXOSC4 FAAP20 FABP5 FAM162A FAM174C FAM3B FAM76A FAU FBL FBP1 FBXO2 FCER1G FGG FIS1 FKBP1A FKBP3 FKBP4 FKBP8 FLNA FUCA1 FUNDC2 FXYD5 G0S2 G6PD GABARAPL2 GADD45GIP1 GATD3 GCHFR GDI2 GET3 GFUS GGCX GGTLC1 GHITM GJB1 GLOD4 GNAS GNB2 GNG5 GPAA1 GPNMB GPS2 GPX3 GRINA GRPEL1 GSN GSTA1 GSTK1 GSTO1 GTF2H5 GTF3C6 GUK1 GUSB H1-0 H1-10 H1-2 H2AJ H2AZ1 H2AZ2 H2BC12 HDGF HERPUD1 HIC1 HINT2 HLA-DMB HLA-DPA1 HLA-DPB1 HLA-DQA1 HLA-DQB1 HLA-DQB2 HLA-DRA HLA-E HLA-F HM13 HMGA1 HMGB1 HNRNPA0 HNRNPA1L2 HNRNPA2B1 HNRNPA3 HNRNPAB HNRNPF HNRNPH2 HNRNPM HSBP1 HSD17B10 HSPD1 HTATIP2 HYOU1 ID1 IDH2 IDH3G IFITM2 IFNGR1 IFT25 IGFBP4 IL32 ILF2 IMP3 IMPDH2 ISCU ISOC2 ITGB1 ITGB2 ITM2C JCHAIN JTB KARS1 KDELR3 KRT10 KRT71 KRT81 LAGE3 LAMB3 LAMP1 LAMP2 LAMTOR1 LAMTOR2 LAMTOR4 LAP3 LAPTM4B LAPTM5 LDHB LGMN LINGO1 LMAN1 LMNA LPCAT1 LRP1 LRP10 LRPAP1 LRRC59 LSM3 LSM4 LSM5 LSM7 LSR LTF LYPLA2 MACROH2A1 MAF1 MAGED2 MAGOH MALL MANF MAP1LC3B MAPRE1 MDH1 MDH2 MEA1 MEAF6 MESD METTL26 MGAT1 MGST1 MICOS13 MID1IP1 MIEN1 MLEC MLF2 MOB1A MORF4L1 MORF4L2 MPC2 MPDU1 MPST MPZL2 MRFAP1 MRPL13 MRPL14 MRPL15 MRPL17 MRPL18 MRPL20 MRPL22 MRPL23 MRPL24 MRPL27 MRPL28 MRPL32 MRPL33 MRPL36 MRPL40 MRPL41 MRPL43 MRPL51 MRPL52 MRPL54 MRPL55 MRPL57 MRPS12 MRPS15 MRPS18A MRPS21 MRPS23 MRPS26 MRPS33 MRPS34 MRPS6 MRPS7 MSMO1 MSRB1 MSRB2 MT-ND4L MT-ND5 MT1E MT1F MT1X MTCH1 MTX1 MZT2A MZT2B NAA20 NAA38 NACA NACA2 NAP1L1 NAXE NBEAL1 NDFIP1 NDNF NDUFA11 NDUFA12 NDUFA2 NDUFA3 NDUFA5 NDUFA6 NDUFA8 NDUFAB1 NDUFAF3 NDUFB1 NDUFB10 NDUFB3 NDUFB5 NDUFB6 NDUFB7 NDUFB9 NDUFC1 NDUFS2 NDUFS3 NDUFS5 NDUFS6 NDUFS7 NDUFS8 NDUFV2 NENF NEU1 NHP2 NHSL2 NICOL1 NINJ1 NME3 NME4 NONO NOP10 NOP9 NPC2 NTHL1 NUBP2 NUCB1 NUCB2 NUCLEOLIN NUDC NUPR1 NUTF2 OAZ2 OCIAD1 OLFML3 ORMDL2 ORMDL3 OS9 OSTC PA2G4 PAFAH1B3 PARK7 PARP1 PBXIP1 PCBD1 PCBP1 PCDH11X PCDH11Y PCNA PCOLCE2 PDAP1 PDCD5 PDHA1 PDHB PDLIM1 PDZD11 PDZK1IP1 PEF1 PERP PFDN4 PFDN5 PFDN6 PGAM1 PGD PGLS PHB1 PHB2 PHLDA2 PHPT1 PIGP PIGT PKM PLA2G1B PLAAT3 PLAAT4 PLD3 PLEKHA6 PLLP PLPP2 PLPP5 PMVK POLD4 POLE4 POLR2C POLR2E POLR2F POLR2G POLR2J POLR2K POLR3K PON2 POP7 PPA1 PPCS PPIC PPM1G PPP1CA PPP2R1A PPP4C PPT1 PRDX3 PRDX5 PRDX6 PRELID1 PRKCSH PRMT1 PRNP PRSS8 PSMA5 PSMB1 PSMB4 PSMB5 PSMB6 PSMB7 PSMB8 PSMB9 PSMC3 PSMC4 PSMC5 PSMD13 PSMD3 PSMD4 PSMD7 PSMD8 PSME2 PTGES3 PTMS PTRHD1 PTTG1IP PUF60 PYCARD PYCR1 PYURF QPCT QPRT QSOX1 RAB13 RAB25 RAB34 RAB5IF RABAC1 RAC1 RAMP1 RANBP1 RASGEF1B RBM3 RBM8A RBX1 RCN1 RCN2 REEP5 RER1 REXO2 RHBDD2 RHEB RHOA RHOC RNASE1 RNF181 RNF5 RNF7 RNH1 RPA3 RPL10A RPL12 RPL22 RPL26L1 RPL29 RPL39 RPL4 RPL9 RPN1 RPN2 RPS15A RPS19BP1 RPS20 RPS21 RPS27L RPSA2 RSL1D1 RSL24D1 RTN4 RTRAF S100A13 S100A14 S100A2 S100A4 S100A8 SAA1 SAA2 SAR1A SBDS SCAND1 SCD SCGB3A2 SCOC SCP2 SCPEP1 SDC1 SDC4 SDCBP SDF2L1 SDF4 SDR16C5 SEC11A SEC11C SEC61A1 SEC61B SEC62 SELENOF SELENOK SELENOM SELENOP SELENOS SELENOT SELENOW SEPHS2 SEPTIN7 SERBP1 SERINC2 SERP1 SERPINA11 SERPINB1 SERPINB6 SERPING1 SERPINH1 SET SEZ6L2 SF3B5 SFN SFT2D1 SFTPA1 SFTPA2 SFTPB SFTPC SFTPD SH3BGRL SH3BGRL3 SHISA5 SIK3 SIVA1 SLC16A3 SLC25A31 SLC25A39 SLC25A4 SLC25A51 SLC26A3 SLC34A2 SLC35B1 SLC39A11 SLC39A4 SLC39A7 SLC47A1 SLC50A1 SLC52A2 SLC75A1 SMCO4 SMDT1 SMIM22 SMIM26 SMIM30 SMPDL3A SNF8 SNRPB2 SNRPC SNRPD1 SNRPD3 SNRPF SNRPG SNU13 SNX3 SNX6 SOD3 SPCS3 SPINK1 SPINK5 SPINT1 SPR SQOR SQSTM1 SRD5A3 SRI SRPRB SRSF3 SRSF9 SSB SSBP1 SSNA1 SSR1 SSR3 SSU72 ST13 ST14 STEAP1B STING1 STMP1 STOM STOML2 STUB1 SUCLG1 SUMO1 SUMO3 SUPT4H1 SURF4 SUSD2 SYF2 SYPL1 TAF9 TAP1 TAPBP TAX1BP3 TBCA TBCB TCEAL4 TCEAL8 TCEAL9 TECR TEX264 TFF1 TFF3 TFPI TGOLN2 THOC7 TIMM10 TIMM13 TIMM17B TIMM8B TKT TMA7 TMBIM1 TMED3 TMED4 TMEM109 TMEM123 TMEM125 TMEM147 TMEM14A TMEM14C TMEM160 TMEM167A TMEM176B TMEM179B TMEM208 TMEM219 TMEM230 TMEM45A TMEM50A TMEM54 TMEM70 TMEM9 TMEM97 TMEM98 TMEM9B TMUB1 TOMM20 TOMM22 TOMM7 TPM1 TPPP3 TRADD TRAM1 TRAPPC1 TRAPPC2L TRAPPC3 TRAPPC4 TRAPPC6A TRIR TSEN34 TSFM TSPAN1 TSPAN3 TSPAN4 TSPAN6 TSPAN8 TSPO TUBA1A TUBA1C TUBA4A TUBB1 TUBB2A TUBB4B TUFM TXN TXN2 TXNDC12 TXNDC17 TYROBP U2AF1 UBE2A UBE2K UBE2L3 UBE2L6 UBE2N UBL5 UBXN1 UCP2 UFC1 UNC50 UQCC2 UQCC3 UQCR10 UQCRFS1 UQCRH VAMP3 VAMP5 VAMP8 VBP1 VDAC1 VDAC2 VMA22 VPS25 VPS28 VPS29 VWA1 WDR1 XBP1 XRCC6 YBX1 YIF1A YIPF3 YPEL5 YWHAB YWHAE YWHAH YWHAQ ZDHHC12 ZG16B ZMAT2 ZMYM4 ZNF428 ZNF593 ZNF706 ZNHIT1 ZNRD2

Column: can-21-3836_suptable_6_suppst6.xlsx-Malignant_Res1-gene
Caption: Click here for additional data file
Genes (1253): AAMP ABRACL ACP1 ACP5 ACTB ACTG1 ADAM15 ADH5 ADI1 ADIRF ADRM1 AGPAT2 AGR2 AGR3 AGTRAP AIMP1 AK1 AK2 AKR1B1 AKR1B10 AKR7A2 ALDH1A1 ALDH2 ALDH9A1 ALDOA ALG5 ALKBH7 AMBRA1 ANAPC11 ANP32B ANTKMT ANXA1 ANXA11 ANXA2 ANXA5 AP1S1 AP2S1 APH1A APLP2 APMAP APOC1 APOD APOE APOO APRT AQP1 AQP3 ARF1 ARF4 ARF5 ARHGDIA ARHGDIB ARL1 ARL6IP4 ARL6IP5 ARLN ARMC9 ARPC1B ARPC2 ARPC3 ARPC5 ARPC5L ASAH1 ATG101 ATOX1 ATP1A1 ATP1B3 ATP5F1A ATP5F1B ATP5F1C ATP5F1D ATP5F1E ATP5IF1 ATP5MC1 ATP5MC2 ATP5MC3 ATP5ME ATP5MG ATP5MJ ATP5MK ATP5PB ATP5PD ATP5PF ATP6AP1 ATP6AP2 ATP6V0B ATP6V0D1 ATP6V0E1 ATP6V1E1 ATP6V1F ATP6V1G1 ATRAID AURKAIP1 AZGP1 B2M BAD BAIAP2L1 BANF1 BAX BBLN BCAM BCAP31 BEX3 BLVRA BLVRB BRK1 BSG BST2 BTF3 BTG1 BTG3 BUD31 BZW1 C12orf57 C16orf89 C19orf33 C19orf53 C1GALT1C1 C1QA C1QB C1QBP C1QC C1R C1orf122 C3 C4BPA C5orf15 CACYBP CALM1 CALM3 CALR CANX CAP1 CAPG CAPN1 CAPNS1 CAVIN3 CBR1 CCDC85B CCL18 CCL20 CCND1 CCNI CCT2 CCT3 CCT4 CCT5 CCT6A CCT7 CCT8 CD151 CD164 CD320 CD47 CD52 CD59 CD63 CD68 CD74 CD81 CD9 CD99 CDC42 CDC50A CDK2AP2 CEACAM6 CEBPB CEBPD CERS2 CES1 CETN2 CFB CFD CFI CFL1 CHCHD1 CHCHD10 CHCHD2 CHCHD3 CHI3L1 CHID1 CHLSN CHMP1A CHMP2A CHMP3 CHMP4B CHMP5 CHPF CIAO2B CIB1 CIRBP CISD1 CISD2 CISD3 CKB CKS1B CKS2 CLDN3 CLDN4 CLIC1 CLIC3 CLPP CLPTM1L CLTA CLTB CLU CMPK1 CMTM6 CNBP CNDP2 CNIH1 CNIH4 CNN3 CNPY3 COA3 COMMD6 COMT COPE COPS6 COPS9 COPZ1 CORO1B COTL1 COX14 COX17 COX4I1 COX5A COX5B COX6B1 COX6C COX7A2 COX7A2L COX7B COX7C COXFA4 COXFA4L3 CRABP2 CRB3 CREG1 CRELD2 CRIP1 CRTC3 CSDE1 CSRP1 CST1 CST3 CST4 CST6 CSTB CTHRC1 CTSA CTSB CTSC CTSE CTSF CTSH CTSL CTSS CTSZ CUTA CXCL14 CXCL16 CXCL17 CYB5A CYB5R1 CYB5R3 CYBA CYC1 CYCS DAD1 DBI DCN DCTN3 DCTPP1 DCXR DDOST DDRGK1 DDT DERL1 DHCR24 DHRS7 DMAC1 DNAJA1 DNAJB11 DNAJB6 DNAJB9 DNASE2 DNPH1 DPM2 DPM3 DPP7 DPY30 DRAP1 DSTN DUSP23 DUT DYNLL1 DYNLRB1 DYNLT1 EBP EBPL ECH1 ECHS1 ECM1 EDF1 EEF1A1 EEF1B2 EEF1D EEF2 EFCAB10 EFCAB3 EGFL7 EI24 EID1 EIF1 EIF1AX EIF2B5 EIF2S2 EIF3E EIF3F EIF3G EIF3H EIF3I EIF3K EIF3L EIF4A1 EIF4A3 EIF4EBP1 EIF4G2 EIF4H EIF5 EIF5A ELOB ELOC ELOVL1 EMC10 EMC4 EMC6 EMC7 ENO1 ENY2 EPCAM EPHX1 ERG28 ERGIC3 ERH ERLEC1 ERP29 ESD ETFB EXOSC4 FAAP20 FABP5 FAM162A FAM174C FAM3B FAM3C FAM76A FAU FBL FBP1 FBXO2 FCER1G FCGRT FGG FIS1 FKBP1A FKBP2 FKBP3 FKBP4 FKBP8 FLNA FOLR1 FTH1 FTL FUCA1 FUNDC2 FXYD3 FXYD5 G0S2 G6PD GABARAPL2 GADD45GIP1 GAPDH GATD3 GCHFR GDI2 GET3 GFUS GGACT GGCX GGTLC1 GHITM GJB1 GLOD4 GLUL GNAS GNB2 GNG5 GPAA1 GPNMB GPS2 GPX1 GPX3 GPX4 GRINA GRN GRPEL1 GSN GSTA1 GSTK1 GSTO1 GSTP1 GTF2H5 GTF3C6 GUK1 GUSB H1-0 H1-10 H1-2 H2AJ H2AZ1 H2AZ2 H2BC12 H3-3B HDGF HERPUD1 HINT1 HINT2 HLA-A HLA-B HLA-C HLA-DMB HLA-DPA1 HLA-DPB1 HLA-DQA1 HLA-DQB1 HLA-DQB2 HLA-DRA HLA-DRB1 HLA-DRB5 HLA-E HLA-F HM13 HMGA1 HMGB1 HMGB3 HMGN1 HMGN2 HNRNPA0 HNRNPA1 HNRNPA1L2 HNRNPA2B1 HNRNPA3 HNRNPAB HNRNPF HNRNPH2 HNRNPK HNRNPM HSBP1 HSD17B10 HSP90AA1 HSP90AB1 HSP90B1 HSPA5 HSPA8 HSPB1 HSPD1 HTATIP2 HYOU1 ID1 IDH2 IDH3G IFI27 IFI6 IFITM2 IFITM3 IFNGR1 IGFBP2 IGFBP4 IGFBP7 IGLL5 IL32 ILF2 IMP3 IMPDH2 ISCU ISG15 ISOC2 ITGB1 ITGB2 ITM2B ITM2C JCHAIN JPT1 JTB KARS1 KDELR1 KDELR3 KRT10 KRT18 KRT19 KRT7 KRT8 LAGE3 LAMB3 LAMP1 LAMP2 LAMTOR1 LAMTOR2 LAMTOR4 LAMTOR5 LAP3 LAPTM4A LAPTM4B LAPTM5 LCN2 LDHA LDHB LGALS1 LGALS3 LGALS3BP LGMN LINGO1 LMAN1 LMAN2 LMNA LPCAT1 LRP10 LRPAP1 LRRC59 LSM3 LSM4 LSM5 LSM7 LSR LTF LUM LY6E LYPLA2 LYZ MACROH2A1 MAF1 MAGED2 MAGOH MALL MAMDC2 MANF MAP1LC3B MAPRE1 MARCKSL1 MDH1 MDH2 MDK MEA1 MEAF6 MESD METTL26 MGAT1 MGP MGST1 MGST3 MICOS13 MID1IP1 MIEN1 MLEC MLF2 MMP7 MOB1A MORF4L1 MORF4L2 MPC2 MPDU1 MPST MPZL2 MRFAP1 MRPL13 MRPL14 MRPL15 MRPL17 MRPL18 MRPL20 MRPL22 MRPL23 MRPL24 MRPL27 MRPL28 MRPL32 MRPL33 MRPL36 MRPL40 MRPL41 MRPL43 MRPL51 MRPL52 MRPL54 MRPL55 MRPL57 MRPS12 MRPS15 MRPS18A MRPS21 MRPS23 MRPS26 MRPS33 MRPS34 MRPS6 MRPS7 MSLN MSMO1 MSRB1 MSRB2 MT-ATP6 MT-CO1 MT-CO2 MT-CO3 MT-CYB MT-ND1 MT-ND2 MT-ND3 MT-ND4 MT-ND4L MT-ND5 MT1E MT1F MT1X MT2A MTCH1 MTX1 MYDGF MYL12A MYL12B MYL6 MZT2A MZT2B NAA20 NAA38 NACA NACA2 NAP1L1 NAPSA NAXE NBEAL1 NDFIP1 NDUFA1 NDUFA12 NDUFA2 NDUFA3 NDUFA5 NDUFA6 NDUFA8 NDUFAB1 NDUFAF3 NDUFB1 NDUFB10 NDUFB11 NDUFB2 NDUFB3 NDUFB4 NDUFB5 NDUFB6 NDUFB7 NDUFB9 NDUFC1 NDUFS2 NDUFS3 NDUFS5 NDUFS6 NDUFS7 NDUFS8 NDUFV2 NENF NEU1 NHP2 NHSL2 NICOL1 NINJ1 NME3 NME4 NNMT NONO NOP10 NPC2 NPM1 NQO1 NTHL1 NUBP2 NUCB1 NUCB2 NUCLEOLIN NUDC NUPR1 NUTF2 OAZ1 OAZ2 OCIAD1 OCIAD2 OLFML3 OOEP ORMDL2 ORMDL3 OS9 OST4 OSTC P4HB PA2G4 PAEP PAFAH1B3 PARK7 PARP1 PBXIP1 PCBD1 PCBP1 PCDH11X PCDH11Y PCNA PCOLCE2 PDAP1 PDCD5 PDHA1 PDHB PDIA3 PDIA4 PDIA6 PDLIM1 PDZD11 PDZK1IP1 PEBP1 PEF1 PERP PFDN2 PFDN4 PFDN5 PFDN6 PFN1 PGAM1 PGD PGK1 PGLS PGRMC1 PHB1 PHB2 PHLDA2 PHPT1 PIGP PIGR PIGT PKM PLA2G1B PLAAT3 PLAAT4 PLD3 PLEKHA6 PLEKHA7 PLP2 PLPP2 PLPP5 PMVK POLD4 POLE4 POLR2C POLR2E POLR2F POLR2G POLR2J POLR2K POLR2L POLR3K POMP PON2 POP7 PPA1 PPCS PPDPF PPIA PPIB PPIC PPM1G PPP1CA PPP2R1A PPP4C PPT1 PRDX1 PRDX3 PRDX4 PRDX5 PRDX6 PRELID1 PRKCSH PRMT1 PRNP PRSS8 PSAP PSMA4 PSMA5 PSMA7 PSMB1 PSMB2 PSMB3 PSMB4 PSMB5 PSMB6 PSMB7 PSMB8 PSMB9 PSMC3 PSMC4 PSMC5 PSMD13 PSMD3 PSMD4 PSMD7 PSMD8 PSME1 PSME2 PTGES3 PTMA PTMS PTRHD1 PTTG1IP PUF60 PYCARD PYCR1 PYURF QPCT QPRT QSOX1 RAB13 RAB25 RAB34 RAB5IF RABAC1 RAC1 RACK1 RAMP1 RAN RANBP1 RASGEF1B RBM3 RBM8A RBX1 RCN1 RCN2 REEP5 RER1 REXO2 RHBDD2 RHEB RHOA RHOC RNASE1 RNF181 RNF5 RNF7 RNH1 ROMO1 RPA3 RPL10 RPL10A RPL11 RPL12 RPL13 RPL13A RPL14 RPL15 RPL18 RPL18A RPL19 RPL21 RPL22 RPL23 RPL23A RPL24 RPL26L1 RPL27 RPL27A RPL28 RPL29 RPL3 RPL30 RPL31 RPL32 RPL34 RPL35 RPL35A RPL36 RPL36AL RPL37 RPL37A RPL38 RPL39 RPL4 RPL41 RPL5 RPL6 RPL7 RPL7A RPL8 RPL9 RPLP0 RPLP1 RPLP2 RPN1 RPN2 RPS11 RPS12 RPS13 RPS14 RPS15 RPS15A RPS16 RPS18 RPS19 RPS19BP1 RPS2 RPS20 RPS23 RPS24 RPS25 RPS26 RPS27 RPS27A RPS27L RPS28 RPS29 RPS3 RPS3A RPS4X RPS5 RPS6 RPS7 RPS8 RPS9 RPSA RPSA2 RSL1D1 RSL24D1 RTN4 RTRAF S100A10 S100A11 S100A13 S100A14 S100A16 S100A2 S100A4 S100A6 S100A8 S100A9 S100P SAA1 SAA2 SAP18 SAR1A SARAF SBDS SCAND1 SCD SCGB3A1 SCGB3A2 SCOC SCP2 SCPEP1 SDC1 SDC4 SDCBP SDF2L1 SDF4 SDHC SDR16C5 SEC11A SEC11C SEC61A1 SEC61B SEC61G SEC62 SELENOF SELENOK SELENOM SELENOP SELENOS SELENOT SELENOW SEPHS2 SEPTIN7 SERBP1 SERF2 SERINC2 SERP1 SERPINA1 SERPINB1 SERPINB6 SERPING1 SERPINH1 SET SEZ6L2 SF3B5 SF3B6 SFN SFT2D1 SFTA2 SFTPA1 SFTPA2 SFTPB SFTPC SFTPD SH3BGRL SH3BGRL3 SHISA5 SIK3 SIVA1 SKP1 SLC16A3 SLC25A3 SLC25A39 SLC25A4 SLC25A5 SLC25A6 SLC26A3 SLC27A4 SLC34A2 SLC35B1 SLC39A1 SLC39A4 SLC39A7 SLC47A1 SLC50A1 SLC52A2 SLC75A1 SLPI SMCO4 SMDT1 SMIM22 SMIM26 SMIM30 SMPDL3A SNF8 SNRPB SNRPB2 SNRPC SNRPD1 SNRPD2 SNRPD3 SNRPE SNRPF SNRPG SNU13 SNX3 SNX6 SOD1 SOD3 SPARC SPCS1 SPCS2 SPCS3 SPINK1 SPINK5 SPINT1 SPP1 SPR SQOR SQSTM1 SRD5A3 SRI SRP14 SRP9 SRPRB SRSF3 SRSF9 SSB SSBP1 SSNA1 SSR1 SSR2 SSR3 SSR4 SSU72 ST13 ST14 STEAP1B STING1 STMN1 STMP1 STOM STOML2 STUB1 SUB1 SUCLG1 SUMO1 SUMO3 SUPT4H1 SURF4 SUSD2 SYF2 SYNGR2 SYPL1 TACSTD2 TAF9 TAGLN2 TALDO1 TAP1 TAPBP TAX1BP3 TBCA TBCB TCEAL4 TCEAL8 TCEAL9 TECR TEX264 TFF1 TFF3 TFPI TFPI2 TGOLN2 THOC7 TIMM10 TIMM13 TIMM17B TIMM8B TIMP1 TKT TM4SF1 TMA7 TMBIM1 TMBIM6 TMCO1 TMED10 TMED2 TMED3 TMED4 TMED9 TMEM109 TMEM123 TMEM125 TMEM147 TMEM14A TMEM14C TMEM160 TMEM167A TMEM176B TMEM179B TMEM208 TMEM219 TMEM230 TMEM258 TMEM45A TMEM50A TMEM54 TMEM59 TMEM70 TMEM9 TMEM97 TMEM98 TMEM9B TMSB10 TMSB4X TMUB1 TNFRSF12A TOMM20 TOMM22 TOMM7 TPI1 TPM1 TPPP3 TPT1 TRADD TRAM1 TRAPPC1 TRAPPC2L TRAPPC3 TRAPPC4 TRAPPC6A TRIR TRMT112 TSEN34 TSFM TSPAN1 TSPAN13 TSPAN3 TSPAN4 TSPAN6 TSPAN8 TSPO TUBA1A TUBA1B TUBA1C TUBA4A TUBB TUBB2A TUBB4B TUFM TXN TXN2 TXNDC12 TXNDC17 TXNRD1 TYROBP U2AF1 UBA52 UBB UBC UBE2A UBE2L3 UBE2L6 UBE2N UBL5 UBXN1 UCP2 UFC1 UNC50 UQCC2 UQCC3 UQCR10 UQCRB UQCRFS1 UQCRH UQCRQ VAMP3 VAMP5 VAMP8 VBP1 VDAC1 VDAC2 VIM VMA22 VPS25 VPS28 VPS29 VWA1 WDR1 WFDC2 XBP1 XPO5 XRCC6 YBX1 YIF1A YIPF3 YPEL5 YWHAB YWHAE YWHAH YWHAQ ZDHHC12 ZG16B ZMAT2 ZMYM4 ZNF428 ZNF593 ZNF706 ZNF90 ZNHIT1 ZNRD2

Column: can-21-3836_suptable_6_suppst6.xlsx-Malignant_Res2-Unnamed_0
Caption: Click here for additional data file
Genes (318): ACTB ACTG1 AGPAT2 AGR2 AKR1C1 ALDOA AMBRA1 APLP2 APOE APOO AQP3 ARF1 ARLN ARPC1B ASAH1 ATP5F1E ATP5MC2 ATP5MG ATP5MJ ATP5PF ATP6AP2 ATP6V1G1 ATRAID B2M BCAP31 BEX3 BSG BST2 BTF3 CALM1 CALR CBR1 CD151 CD55 CD63 CD9 CEACAM6 CFL1 CHMP2A CLDN3 CLIC1 CLU COL1A1 COL1A2 COL3A1 COX4I1 COX6B1 COX6C COX7A2 COX7B COX7C COXFA4 CRABP2 CST1 CST3 CSTB CYBA DAD1 DCN DLK1 DPM3 DYNLL1 ECH1 EEF1A1 EEF2 EFNA1 EIF1 EIF4A1 ELOB ENO1 EPCAM EPHX1 ERH ERP29 ETFB FAM3C FAU FCGRT FKBP2 FOLR1 FTH1 FTL FXYD3 GAPDH GGACT GLUL GPX1 GPX4 GRN GSTP1 H3-3B HINT1 HLA-A HLA-B HLA-C HLA-DRB1 HLA-DRB5 HMGB3 HMGN1 HMGN2 HNRNPA1 HNRNPK HSP90AA1 HSP90AB1 HSP90B1 HSPA5 HSPA8 HSPB1 IFI27 IFI6 IFITM3 IGFBP2 IGFBP7 ISG15 ITM2B JPT1 KDELR1 KRT18 KRT19 KRT7 KRT8 LAMTOR5 LAPTM4A LCN2 LDHA LGALS1 LGALS3 LGALS3BP LMAN2 LUM LY6E LYZ MAMDC2 MARCKSL1 MDK MGP MGST3 MMP7 MSLN MT2A MYDGF MYL12A MYL12B MYL6 NACA NAPSA NDUFA1 NDUFB11 NDUFB2 NDUFB4 NNMT NPM1 NQO1 OAZ1 OCIAD2 OOEP OST4 P4HB PAEP PDIA3 PDIA4 PDIA6 PEBP1 PFDN2 PFN1 PGK1 PGRMC1 PLEKHA7 PLP2 POLR2L POMP PPDPF PPIA PPIB PRDX1 PRDX4 PSAP PSMA4 PSMA7 PSMB2 PSMB3 PSME1 PTMA PTTG1IP RACK1 RAN ROMO1 RPL10 RPL11 RPL13 RPL13A RPL14 RPL15 RPL18 RPL18A RPL19 RPL21 RPL23 RPL23A RPL24 RPL27 RPL27A RPL28 RPL3 RPL30 RPL31 RPL32 RPL34 RPL35 RPL35A RPL36 RPL36AL RPL37 RPL37A RPL38 RPL41 RPL5 RPL6 RPL7 RPL7A RPL8 RPLP0 RPLP1 RPLP2 RPS11 RPS12 RPS13 RPS14 RPS15 RPS16 RPS18 RPS19 RPS2 RPS23 RPS24 RPS25 RPS26 RPS27 RPS27A RPS28 RPS29 RPS3 RPS3A RPS4X RPS5 RPS6 RPS7 RPS8 RPS9 RPSA S100A10 S100A11 S100A16 S100A6 S100A9 S100P SAP18 SARAF SDCBP SDHC SEC61G SERF2 SERPINA1 SF3B6 SFTA2 SKP1 SLC25A3 SLC25A5 SLC25A6 SLC27A4 SLC39A1 SLPI SNRPB SNRPD2 SNRPE SOD1 SOX4 SPARC SPCS1 SPCS2 SRP14 SRP9 SSR2 SSR4 STMN1 SUB1 SYNGR2 TACSTD2 TAGLN2 TALDO1 TKT TM4SF1 TMBIM6 TMCO1 TMED10 TMED2 TMED9 TMEM258 TMEM59 TMSB10 TMSB4X TNFRSF12A TPI1 TPT1 TRMT112 TSPAN13 TUBA1B TUBB TXN TXNRD1 UBA52 UBB UBC UQCRB UQCRQ VIM XPO5 ZNF90

Column: can-21-3836_suptable_6_suppst6.xlsx-Malignant_Res2-gene
Caption: Click here for additional data file
Genes (333): ACTB ACTG1 AGPAT2 AGR2 AKR1C1 ALDOA AMBRA1 APLP2 APOE APOO AQP3 ARF1 ARLN ARPC1B ASAH1 ATP5F1E ATP5MC2 ATP5MG ATP5MJ ATP5PF ATP6AP2 ATP6V1G1 ATRAID B2M BCAP31 BEX3 BSG BST2 BTF3 CALM1 CALR CBR1 CD151 CD55 CD63 CD9 CEACAM6 CFL1 CHMP2A CLDN3 CLIC1 CLU CNMD COL1A1 COL1A2 COL3A1 COX4I1 COX6B1 COX6C COX7A2 COX7B COX7C COXFA4 CRABP2 CST1 CST3 CSTB CYBA DAD1 DCN DLK1 DPM3 DYNLL1 ECH1 EEF1A1 EEF2 EFNA1 EIF1 EIF4A1 ELOB ENO1 EPCAM EPHX1 ERH ERP29 ETFB FAM3C FAU FCGRT FKBP2 FOLR1 FTH1 FTL FXYD3 GAPDH GGACT GLUL GPX1 GPX4 GRN GSTP1 H3-3B HINT1 HLA-A HLA-B HLA-C HLA-DRB1 HLA-DRB5 HMGB3 HMGN1 HMGN2 HNRNPA1 HNRNPK HSP90AA1 HSP90AB1 HSP90B1 HSPA5 HSPA8 HSPB1 IFI27 IFI6 IFITM3 IGFBP2 IGFBP7 ISG15 ITM2B JPT1 KDELR1 KRT18 KRT19 KRT7 KRT8 LAMTOR5 LAPTM4A LCN2 LDHA LGALS1 LGALS3 LGALS3BP LMAN2 LUM LY6E LYZ MAMDC2 MARCKSL1 MDK MGP MGST3 MMP7 MSLN MT-ATP6 MT-CO1 MT-CO2 MT-CO3 MT-CYB MT-ND1 MT-ND2 MT-ND3 MT-ND4 MT2A MYDGF MYL12A MYL12B MYL6 NACA NAPSA NDUFA1 NDUFB11 NDUFB2 NDUFB4 NNMT NPM1 NQO1 OAZ1 OCIAD2 OOEP OST4 P4HB PAEP PCSK1N PDIA3 PDIA4 PDIA6 PEBP1 PFDN2 PFN1 PGK1 PGRMC1 PIGR PLEKHA7 PLP2 POLR2L POMP PPDPF PPIA PPIB PRDX1 PRDX4 PSAP PSMA4 PSMA7 PSMB2 PSMB3 PSME1 PTMA PTTG1IP RACK1 RAN ROMO1 RPL10 RPL11 RPL13 RPL13A RPL14 RPL15 RPL18 RPL18A RPL19 RPL21 RPL23 RPL23A RPL24 RPL27 RPL27A RPL28 RPL3 RPL30 RPL31 RPL32 RPL34 RPL35 RPL35A RPL36 RPL36AL RPL37 RPL37A RPL38 RPL41 RPL5 RPL6 RPL7 RPL7A RPL8 RPLP0 RPLP1 RPLP2 RPS11 RPS12 RPS13 RPS14 RPS15 RPS16 RPS18 RPS19 RPS2 RPS23 RPS24 RPS25 RPS26 RPS27 RPS27A RPS28 RPS29 RPS3 RPS3A RPS4X RPS5 RPS6 RPS7 RPS8 RPS9 RPSA S100A10 S100A11 S100A16 S100A6 S100A9 S100P SAP18 SARAF SDCBP SDHC SEC61G SERF2 SERPINA1 SF3B6 SFTA2 SKP1 SLC25A3 SLC25A5 SLC25A6 SLC27A4 SLC39A1 SLPI SNRPB SNRPD2 SNRPE SOD1 SOX4 SPARC SPCS1 SPCS2 SPP1 SRP14 SRP9 SSR2 SSR4 STMN1 SUB1 SYNGR2 TACSTD2 TAGLN2 TALDO1 TIMP1 TKT TM4SF1 TMBIM6 TMCO1 TMED10 TMED2 TMED9 TMEM258 TMEM59 TMSB10 TMSB4X TNFRSF12A TPI1 TPT1 TRMT112 TSPAN13 TUBA1B TUBB TXN TXNRD1 UBA52 UBB UBC UQCRB UQCRQ VIM WFDC2 XPO5 ZNF90

Column: can-21-3836_suptable_6_suppst6.xlsx-Malignant_Res3-Unnamed_0; can-21-3836_suptable_6_suppst6.xlsx-Malignant_Res3-gene
Caption: Click here for additional data file
Genes (23): CHODL CNMD CP DLGAP1 HPGD HS3ST5 MT-ATP6 MT-CO1 MT-CO2 MT-CO3 MT-CYB MT-ND1 MT-ND2 MT-ND3 MT-ND4 OPCML PCSK1N PIGR PTPRD SCGB3A1 SPP1 TIMP1 WFDC2

Column: can-21-3836_suptable_6_suppst6.xlsx-Malignant_Adh1-Unnamed_0
Caption: Click here for additional data file
Genes (61): ANGPTL4 ARHGAP42 BIRC3 CD2AP CLDN1 CREB5 CXCL1 CXCL2 CXCL8 DENND2B DMBT1 DTNA ELF3 GPR132 ICAM1 IDO1 IFI44L IFIT3 IFNAR2 INPP4B ITGA2 ITGAV ITGB6 ITGB8 JUN LAMC2 LYN MACC1 MICAL2 MX2 MYO1B MYO1E NAMPT NCOA7 NFKB1 NFKBIA NFKBIZ PALLD PARP14 PELI1 PLAU RAB11FIP1 RASEF RND1 SAMD4A SEMA3C SGPP2 SLC30A4-AS1 SLC6A14 SMURF2 SOD2 SPATS2L SVIL SYTL2 TCIM TEAD1 TNC TNFAIP2 TNFRSF21 TNFSF10 TOP1

Column: can-21-3836_suptable_6_suppst6.xlsx-Malignant_Adh1-gene
Caption: Click here for additional data file
Genes (83): ACSL4 AGBL1 ANGPTL4 ARHGAP42 BIRC3 CCL20 CD2AP CD83 CLDN1 COXFA4L3 CREB5 CSF3R CXCL1 CXCL2 CXCL3 CXCL8 DENND2B DLG2 DMBT1 DTNA ELF3 FRMD5 GLIS3 GPR132 HDAC9 ICAM1 IDO1 IFI44L IFIT3 IFNAR2 IL32 INPP4B ITGA2 ITGAV ITGB6 ITGB8 JUN KCNQ5 KLF6 LAMC2 LSAMP LYN MACC1 MACROD2 MAML2 MICAL2 MX2 MYO1B MYO1E MYO6 NAMPT NCEH1 NCOA7 NFKB1 NFKBIA NFKBIZ PALLD PARP14 PELI1 PLAU RAB11FIP1 RASEF RND1 SAMD4A SEMA3C SGPP2 SLC30A4-AS1 SLC6A14 SMURF2 SOD2 SOX4 SPATS2L STEAP4 SVIL SYTL2 TCIM TEAD1 TMC5 TNC TNFAIP2 TNFRSF21 TNFSF10 TOP1

Column: can-21-3836_suptable_6_suppst6.xlsx-Malignant_Met1-Unnamed_0
Caption: Click here for additional data file
Genes (250): A3GALT2 ABCC3 ABL1 ACO2 ADCY7 ADGRD1 ADIPOR1 AFF3 AGPAT3 AHCYL2 AKR1C2 AKR1C3 ALCAM ALOX15B ALS2CL AMN AP2A2 ARHGAP26 ARHGEF10 ARHGEF11 ARL17B ARRB1 ASH1L ATP11A ATP1B1 ATP2B4 ATP8A1 ATP8B1 AVPI1 B3GALNT2 B3GNT6 BCAS1 BEST1 BHMT2 BMERB1 BRDT CA8 CABYR CAPN9 CAV2 CCDC3 CCDC60 CD46 CDHR3 CELF2 CEMIP CHL1 CHRNA5 CNTN3 COL25A1 CPM CSTPP1 CYBRD1 CYP4B1 CYP4X1 CYP4Z1 DAAM2 DESI2 DGKD DLC1 DNAH5 DOCK1 DOCK5 DUSP1 EAPP ELL2 EPAS1 ERG ERN1 EYS F3 FAM177A1 FAM184B FCHO2 FGF1 FKBP5 FNDC3A FOXK2 FOXO1 FOXP1 FSTL4 GALNT2 GATAD2B GCLM GEM GKN2 GPATCH2 GPR160 GPR39 GPRC5A H2BC21 HAL HGD HGSNAT HIF3A HIPK2 HOPX HS6ST2 HUNK IGF1R IL6R INSL4 INSYN2A IRS2 ITGA9 KAZN KCNE4 KDM5B KIF26B LIMD1 LNX2 LPAR1 LPIN2 LTA4H LUC7L3 MAOA MAP2 MAP3K8 MAPKAPK2 MAST4 MDM4 MKLN1 MLLT3 MRPS25 MTERF4 MTURN MYO16 MYO1D MYOF NEDD4L NEDD9 NIT1 NKAIN3 NKX2-1 NOD1 NPAS3 NR3C1 NR4A1 OAT OBSCN ODC1 OPHN1 P4HA1 PAK3 PAPPA PAPPA2 PAX7 PCNT PCSK2 PDE4D PHACTR1 PHC3 PIP5K1B PIR PLA2G10 PLA2G4A PLAG1 PLAUR PLCB4 PLXNA2 PM20D1 POLR3H PPP2R3C PRKCI PRKRIP1 PRMT8 PSMA1 PTCHD1 PTPN14 PTPRM RANBP17 RASD1 REEP3 RFTN1 RGS16 RIC3 RPH3AL RPRD2 SCN8A SCNN1A SCNN1G SCUBE3 SEPTIN10 SETBP1 SETD4 SHPK SIK1 SIPA1L2 SLC16A12 SLC16A14 SLC16A4 SLC25A16 SLC26A9 SLC44A5 SLC45A4 SLC6A6 SLC7A11 SLC7A2 SMG5 SMOC1 SMPDL3B SMURF1 SMYD3 SNED1 SNX29 SORBS2 SORCS2 SPATA6 SRP54 SRPK2 STAT3 STK33 STUM SUCLG2 SYBU SYTL3 TACC2 TBC1D2 TBC1D5 TCF7L1 TDRD9 TFCP2L1 TGFBR1 TMEM132D TMEM163 TMEM181 TMEM233 TMEM245 TMEM41B TMEM92 TMTC1 TRAPPC10 TRIO TSC22D1 TSPAN13 TTC39C TTI2 UNC13B USP53 WDPCP WDR45B WIF1 WSB1 WWTR1 ZBTB16 ZBTB38 ZNF254 ZNF385B ZNF710 ZNF761

Column: can-21-3836_suptable_6_suppst6.xlsx-Malignant_Met1-gene
Caption: Click here for additional data file
Genes (285): A3GALT2 ABCC3 ABCC9 ABL1 ACO2 ADCY7 ADGRD1 ADIPOR1 AFF3 AGPAT3 AHCYL2 AKR1C1 AKR1C2 AKR1C3 ALCAM ALOX15B ALS2CL AMN ANKS1A ANKUB1 AP2A2 AQP3 ARHGAP26 ARHGEF10 ARHGEF11 ARL17B ARRB1 ASH1L ATP11A ATP1A1 ATP1B1 ATP2B4 ATP8A1 ATP8B1 AVPI1 B3GALNT2 B3GNT6 BCAS1 BEST1 BHMT2 BLTP3A BMERB1 BRDT BRMS1L BTG1 CA8 CABYR CAPN9 CAV2 CBR1 CCDC3 CCDC60 CD46 CD55 CDHR3 CELF2 CEMIP CHL1 CHRNA5 CNTN3 COL25A1 CPM CSTPP1 CYBRD1 CYP4B1 CYP4X1 CYP4Z1 DAAM2 DESI2 DGKD DLC1 DNAH5 DOCK1 DOCK5 DUSP1 EAPP EFNA1 ELL2 ELMO1 EPAS1 EPHX1 ERG ERN1 EYS F3 FAM177A1 FAM184B FCHO2 FGF1 FKBP5 FNDC3A FOXK2 FOXO1 FOXP1 FSTL4 FTH1 GALNT2 GATAD2B GCLM GEM GKN2 GPATCH2 GPR160 GPR39 GPRC5A H2BC21 HAL HGD HGSNAT HIF3A HIPK2 HOPX HS6ST2 HUNK IGF1R IL6R INSL4 INSYN2A IRS2 ITGA9 KAZN KCNE4 KDM5B KIF26B LIMD1 LNX2 LPAR1 LPIN2 LTA4H LUC7L3 MAOA MAP2 MAP3K8 MAPK14 MAPKAPK2 MAST4 MDM4 MGST1 MKLN1 MLLT3 MRPS25 MSLN MTERF4 MTURN MYO16 MYO1D MYOF NDUFS2 NEDD4L NEDD9 NIT1 NKAIN3 NKX2-1 NNMT NOD1 NPAS3 NR3C1 NR4A1 OAT OBSCN ODC1 OPHN1 P4HA1 PAK3 PAPPA PAPPA2 PAX7 PCNT PCSK2 PDE4D PELI1 PGC PGD PHACTR1 PHC3 PIP5K1B PIR PLA2G10 PLA2G4A PLAG1 PLAUR PLCB4 PLD3 PLXNA2 PM20D1 POLR3H PPP2R3C PRKCI PRKRIP1 PRMT8 PSMA1 PTCHD1 PTPN14 PTPRM RALGAPA1 RANBP17 RASD1 RBFOX3 REEP3 RFTN1 RGS16 RIC3 RPH3AL RPRD2 S100P SCN8A SCNN1A SCNN1G SCUBE3 SDHC SEPTIN10 SETBP1 SETD4 SFTPB SHPK SIK1 SIPA1L2 SLC16A12 SLC16A14 SLC16A4 SLC25A16 SLC26A9 SLC44A5 SLC45A4 SLC6A6 SLC7A11 SLC7A2 SLPI SMG5 SMOC1 SMPDL3B SMURF1 SMYD3 SNED1 SNX29 SORBS2 SORCS2 SPATA6 SRGAP2 SRP54 SRPK1 SRPK2 STAT3 STK33 STUM SUCLG2 SYBU SYTL3 TACC2 TALDO1 TBC1D2 TBC1D5 TCF7L1 TCIM TDRD9 TFCP2L1 TGFBR1 TM4SF1 TMEM132D TMEM163 TMEM181 TMEM233 TMEM245 TMEM41B TMEM92 TMTC1 TRAPPC10 TRIO TSC22D1 TSHZ2 TTC39C UCHL1 UNC13B USP53 WDPCP WDR45B WIF1 WSB1 WWTR1 ZBTB16 ZBTB38 ZNF254 ZNF385B ZNF710 ZNF76

Column: can-21-3836_suptable_6_suppst6.xlsx-Malignant_Mor1-Unnamed_0
Caption: Click here for additional data file
Genes (190): ABCA3 ABI2 ACOXL ADGRV1 AGBL1 AKAP13 ANK3 ANKRD44 ANKS1B ARHGEF38 ARID1B ATF7IP2 ATP10B ATP13A4 AUTS2 AVL9 BAZ2B BBS9 BRAF BTBD9 C8orf34 CACHD1 CACNB4 CADM1 CADPS2 CAMK1D CAMK2D CCSER1 CEP112 CFAP221 CFTR CHD2 CHD9 CLDN10 CLEC16A CLEC19A COL4A3 CPA6 CSF3R DIAPH2 DLG2 DNAH11 DOCK9 DPYD EDIL3 EFNA5 EGFR EHF EPB41 EPB41L5 ERBB4 ESRRG EVA1C EXT1 FAM184A FGD6 FGF13 FHIT FNIP2 FRMD4B FTO GALNT10 GLIS3 GLS GNA14 GNGT1 GPC5 GRAMD2B GSAP GUCY1A1 HIP1 HIVEP3 HSD17B6 IL1R1 IL1RAPL2 INTS12 ITPR2 ITPRID1 KANK1 KCNJ15 KCNQ5 KIAA0319L KIAA1217 KIF13A LARGE1 LHFPL3 LIMCH1 LRBA LRMDA LRP4 LRRC36 LRRK2 MACF1 MACROD2 MAGI2 MAGI3 MALRD1 MAML2 MAP3K13 MAPK10 MBNL1 MCF2L2 MCTP2 MEF2C MYO6 MYO9A N4BP2L2 NAALADL2 NCALD NEBL NELL1 NFAT5 NFIA NHSL1 NIBAN1 NR6A1 NRP1 NRXN3 NTM NTN4 P3H2 PBX1 PCDH7 PCED1B PDXDC1 PHKB PID1 PLCB1 PLCH1 PLD5 PLEKHA5 PLEKHG1 POU6F2 PPCDC PPP1R12B PPP1R9A PRKCA PRKD1 PRKG1 PTPN13 PTPRK RABGAP1L RAD51B RAI14 RAPGEF5 RAPH1 RBMS3 RBPMS RERE REV3L RGS17 RORA RUFY3 RUNX1 SCTR SDK1 SGMS1 SIPA1L3 SLC22A3 SLC35F3 SNX25 SNX30 SORBS1 SPDYE2 SPDYE2B SPDYE3 ST6GAL1 STEAP4 STK32A SYNE1 TANC2 TAOK3 TBC1D8 TMC5 TMTC2 TNRC6B TOX TP63 TPST1 UPK3B UTRN VEPH1 VEZT WWC1 WWOX ZBTB20 ZNF213 ZNF565 ZNF608 ZSWIM5

Column: can-21-3836_suptable_6_suppst6.xlsx-Malignant_Mor1-gene
Caption: Click here for additional data file
Genes (192): ABCA3 ABI2 ACOXL ADGRV1 AGBL1 AKAP13 ANK3 ANKRD44 ANKS1B ARHGEF38 ARID1B ATF7IP2 ATP10B ATP13A4 AUTS2 AVL9 BAZ2B BBS9 BRAF BTBD9 C8orf34 CACHD1 CACNB4 CADM1 CADPS2 CAMK1D CAMK2D CCSER1 CEP112 CFAP221 CFTR CHD2 CHD9 CLDN10 CLEC16A CLEC19A COL4A3 CPA6 CSF3R DIAPH2 DLG2 DNAH11 DOCK9 DPYD EDIL3 EFNA5 EGFR EHF EPB41 EPB41L5 ERBB4 ESRRG EVA1C EXT1 FAM184A FGD6 FGF13 FHIT FNIP2 FRMD4B FTO GALNT10 GLIS3 GLS GNA14 GNGT1 GPC5 GRAMD2B GSAP GUCY1A1 HIP1 HIVEP3 HSD17B6 IL1R1 IL1RAPL2 INTS12 ITPR2 ITPRID1 KANK1 KCNJ15 KCNQ5 KIAA0319L KIAA1217 KIF13A LARGE1 LHFPL3 LIMCH1 LRBA LRMDA LRP4 LRRC36 LRRK2 MACF1 MACROD2 MAGI2 MAGI3 MALRD1 MAML2 MAP3K13 MAPK10 MBNL1 MCF2L2 MCTP2 MEF2C MYO6 MYO9A N4BP2L2 NAALADL2 NCALD NEBL NELL1 NFAT5 NFIA NHSL1 NIBAN1 NR6A1 NRP1 NRXN3 NTM NTN4 OPCML P3H2 PBX1 PCDH7 PCED1B PDXDC1 PHKB PID1 PLCB1 PLCH1 PLD5 PLEKHA5 PLEKHG1 POU6F2 PPCDC PPP1R12B PPP1R9A PRKCA PRKD1 PRKG1 PTPN13 PTPRD PTPRK RABGAP1L RAD51B RAI14 RAPGEF5 RAPH1 RBMS3 RBPMS RERE REV3L RGS17 RORA RUFY3 RUNX1 SCTR SDK1 SGMS1 SIPA1L3 SLC22A3 SLC35F3 SNX25 SNX30 SORBS1 SPDYE2 SPDYE2B SPDYE3 ST6GAL1 STEAP4 STK32A SYNE1 TANC2 TAOK3 TBC1D8 TMC5 TMTC2 TNRC6B TOX TP63 TPST1 UPK3B UTRN VEPH1 VEZT WWC1 WWOX ZBTB20 ZNF213 ZNF565 ZNF608 ZSWIM5

Column: can-21-3836_suptable_6_suppst6.xlsx-Malignant_Phos1-Unnamed_0
Caption: Click here for additional data file
Genes (209): ABHD17C ABHD2 ACADVL ADAM10 ADGRF1 AGMO AGRN AHR AMN1 ANKFN1 ANKRD36C ANO1 ANXA10 ANXA4 ARHGEF16 ARHGEF28 ARID2 ASAP2 ATF6 ATP7B B3GALT5 B4GALT5 BACE2 BANK1 BPIFB1 BTNL8 C12orf75 C1GALT1 CA1 CAMK2N1 CAPN5 CAPN8 CASR CBLB CCDC198 CDC42BPA CDK10 CHKA CHRNA7 CLDN18 CLDN23 CLEC12A CLINT1 COL17A1 COL27A1 CRACD CWC25 CYP2C19 CYP3A5 DHRS9 DHX15 DICER1 DNAJC11 DST EHMT1 EPS8L1 EPS8L3 ERN2 EXOC6B EZR F5 FA2H FAM120A FAM177B FAM185A FAM3D FER1L6 FHL2 FOS FOSB GAP43 GAREM1 GCNT3 GDA GULP1 HDAC7 HNF4A HNF4G HS3ST1 HSPG2 IER2 IGF2BP2 IGF2R INF2 ITGA6 JUNB KCNC4 KCND2 KIF13B KLF2 KLF4 KLF5 LDLR LGALS4 LIMA1 LIPH LMO7 LPCAT4 LPP MAGI1 MAP3K5 MAP4K4 MAX MBNL2 MCL1 MCU MECOM MEIS2 MGLL MICALL2 MPHOSPH8 MRTFA MTHFD1L MTMR11 MUC13 MUC4 MUC5AC MYEOV MYRF NALF1 NHSL3 NPSR1 NR3C2 NRG3 NT5C3A ONECUT2 ONECUT3 OXR1 PAQR8 PARP8 PCMTD1 PCSK5 PDLIM5 PEAK1 PGCKA1 PIK3C2G PKHD1 PLAC8 PLAT PLBD1 PLS1 POF1B POMGNT1 PPARG PPP1R12A PROM1 PRSS12 PRSS22 PSCA PSD3 PSEN1 PSMD1 PTPRN2 PTPRR RAD9A RALGPS1 RAP1B RASA2 RASSF6 REG4 RERGL RGS6 RNGTT SAMD12 SCAF11 SH3RF1 SHROOM3 SIDT1 SLC12A2 SLC17A9 SLC44A4 SLC9B2 SMAD3 SPSB3 SPTLC2 SSH3 STEAP2 SYT8 SYTL4 TASP1 TCF7L2 TCIRG1 TCN1 TDRP TENT5B TFF2 THSD4 TM4SF4 TMEM117 TMEM63A TNIK TPSG1 TRIM31 TRIP10 TRNP1 TSPAN11 TSPAN31 UACA UBA6 UGT8 ULK3 URI1 USH1C USP33 VILL VMP1 XKR6 XRN1 ZFP36
